Source: Rummagene, which extracts columns of genes from supplementary tables. Genes are given as human symbols even where the study used another organism, and not in the table's order.

Genes (5): IFNB1, GAPDH, CCL4, CCL5, CCL3
Column: 12950_2019_Article_232.nxml--Gene_Name
Caption: gDNA Eraser (Takara RR047A; TaKaRa). Quantitative real-time RT-PCR was performed using primer sequences (Table **1**)  Primer Sequences for real time RT-PCRGAPDHMIP1AMIP1BIFNBRANTES

Paper: PMC6933932
